Gene lists read by software from the paper's tables and supplementary files (Rummagene). Names were converted to human gene symbols, whatever the organism studied; row order is not kept.

Genes (48): ACTN2 SLC25A4 PLA2G5 TNXB PTP4A3 CRYAB CKM UQCRC1 RAMP1 PPP1R13L INMT CD151 TNNC1 GATA6 MYBPC3 COX7A1 MYL3 CTTN SGCG PDLIM5 POLRMT TCAP HOMER3 ECHDC3 COQ8A NDUFA11 COQ9 SMTN NPPA WDR13 MB KCNH2 ATP5MC1 MYL10 HSPB3 HSPG2 OPLAH FXYD1 ABO STOML2 MRPL34 NDUFS7 FARS2 IGFBP2 RGS3 ENDOG DES BSG
Column: nihms-2043261.nxml-Table_A1-Gene

Genes (47): CKMT2 DEXI HSPB6 HRC C1QA ICAM2 ERCC1 PLEKHF1 CD320 TNNI3 MYH6 GOT1 CRYM PGAM2 MRPL41 VAMP5 ATP5MC3 PPP1R1A SYNPO2L IGFBP7 SLC29A1 LDB3 AK1 NDUFA7 TIMM8B MYOM1 MCOLN1 COX5A NDUFS8 FHL2 RRAS HACD1 TPM1 ACO2 CAND2 COX8A RAMP3 CYC1 NPPB CDK18 ITGA7 MYL4 SNTA1 SH3RF2 POMGNT1 GADD45GIP1 ECSIT
Column: nihms-2043261.nxml-Table_A1-Gene_1

Genes (46): MYH7 CPT1B EEF1A2 HSPB1 HSPB7 COX5B IL11RA CLEC3B TACC2 NKX2-5 MYOM2 PLN FABP3 VEGFB GPC1 BAG3 MRAS RASIP1 CAVIN1 TNNT2 POPDC2 SIVA1 PDE4DIP ANK1 SLC4A3 DCHS1 CFD STAB1 C1QB DMPK PGM1 NRAP MRPS12 CSDC2 LGALS3BP ACOT2 ITGB1BP2 MYL7 CASQ2 GAMT S100A1 TSPAN4 NDUFB10 IDH2 PPP2R3B TM7SF2
Column: nihms-2043261.nxml-Table_A1-Gene_2

Genes (46): MSRB2 PDK2 PLPP7 FAHD2A PXMP2 CCL15 RBPMS SLC25A11 HSPB2 HSPB8 PTGDS CA4 IFI27 PHPT1 NDUFB7 COX6A2 CRIP2 CLTB MYL2 DSPP OGDH MAPKAPK3 HACL2 GYS1 NOL3 ANKRD2 ACOX2 SELENOW NMRK2 MYOZ2 ECI1 LDAF1 MPC1 VWF UQCR11 CHST7 MYL9 MRPL12 CSRP3 TAX1BP3 EFEMP2 SMPX STOML1 GATA4 FLNC POLR2I
Column: nihms-2043261.nxml-Table_A1-Gene_3

Genes (21): CRYAB MYH7 PLN CKMT2 LDB3 MYBPC3 MYH6 MYL2 KCNH2 TNNC1 CASQ2 ACTN2 MYL7 MB NKX2-5 ACTC1 TNNI3 NPPA HRC TNNT2 MYL3
Column: nihms-2043261.nxml-Table_1-Gene

Paper: PMC11780988
